Paper: PMC11126377
Gene lists read by software from the paper's tables and supplementary files (Rummagene). Names were converted to human gene symbols, whatever the organism studied; row order is not kept.

Column: 10038_2024_Article_1235.nxml-Table_1-Symbol
Genes (46): ABCD1, ABCG5, ANGPTL3, ANGPTL4, APOC3, APPBP2, CMIP, CMTM7, CRYZL1, CTHRC1, CTXN2, DEFB131A, EIF4B, FAM167A, FAM47A, FOXO3B, G6PC1, GCK, GFPT1, HLA-A, HNRNPAB, IFITM5, ITM2B, L1TD1, LDLR, MAPKAPK2, NPC1L1, OTULIN, PABIR3, PCSK9, PEX12, PIK3R6, PLA2G5, PPP1R3G, PPP2R3B, PRAF2, PREB, SLC25A37, SLC35G1, SNX17, SULT1E1, SV2B, TBC1D8, TTR, TXNL4A, UBR4

Column: 10038_2024_Article_1235.nxml-Table_5-Gene
Genes (7): ABCG5, ANGPTL3, ANGPTL4, APOC3, LDLR, NPC1L1, PCSK9
